Paper: PMC12046042
Source: Rummagene, which extracts columns of genes from supplementary tables. Genes are given as human symbols even where the study used another organism, and not in the table's order.

Column: 41467_2025_59147_MOESM3_ESM.xlsx-Sheet1-Unnamed_2
Genes (166): ALCAM APOBEC3A APOBR APOL3 ARHGEF2 ARL4C ATP6V1E1 B2M BCL2A1 BCL2L14 BID C15orf40 CAMK2D CBX6 CCL13 CCL3 CCL4 CCND1 CCND2 CD163 CD274 CD40 CD52 CD83 CFLAR CHCHD10 CLCF1 CLEC12A CTSC CTSS CUL1 CXCL2 DDIT4 DKK2 DNAJA1 DNAJB4 DRAM1 DUSP1 ECE1 EEF1A1 EHD1 ETV6 F13A1 F3 FBP1 FOLR2 FTL G0S2 GABARAP GADD45B GBP1 GBP2 GBP3 GBP4 GBP5 GLRX GPR157 GPR84 GSAP HLA-B HLA-C HSPA4 HSPE1 HSPH1 IDO1 IFI6 IFNGR2 IGFLR1 IL15 IL15RA IL1A IL1B IL27 IL6 INHBA INSIG1 IRAK2 IRF1 IRF8 ISG20 ITGB2 JAK2 KCNJ2 KRCC1 LAP3 LGALS2 LIG1 LYSMD2 MAML2 MAP3K13 MARCKS MBOAT7 MCOLN2 MPHOSPH6 MT-ATP6 MT-CO1 MT-CO3 MT-ND4 MT2A NCR3LG1 NEMP1 NFKB1 NR4A2 NUMB PABPC1 PCBD1 PDGFB PDSS1 PET100 PIM1 PKIB PLEK PLEKHF2 PLEKHO2 PLTP PLXND1 PPIF PRRG4 PSMA6 PSME2 PTPN1 RAB24 RAPGEF2 RBBP8 RBM17 RHOF RNASE1 RNF144B RPS12 SDC4 SERPINA1 SLAMF7 SLAMF8 SLC2A6 SLC6A12 SLFN5 SMCO4 SNX10 SPR SPRED2 SRC STAT5A STEAP4 SYNPO2 TANK TAP1 TBC1D30 TCF7L2 TES TFEC THBD TIFA TIPARP TLR4 TMSB10 TNF TNFAIP2 TNFAIP3 TNFAIP6 TNFAIP8 TNIP1 TRAF1 TRIM69 TUBA1B WARS1 ZNF331

Column: 41467_2025_59147_MOESM3_ESM.xlsx-Sheet1-Unnamed_6
Genes (281): ABCA6 ACSL1 ADGRG1 AIF1 APOBEC3A ARAP1 AREG ARHGDIB ARPC3 ATP6AP2 BID BTF3 C1orf56 CALCRL CALHM6 CALM1 CALR CAT CCDC88A CCL17 CCL8 CD163 CD1A CD1C CD1E CD300E CD74 CD83 CD9 CD99 CDKN1A CEBPB CEMIP2 CH25H CKLF CLEC10A CLEC5A CLEC7A CLIC1 CLU COXFA4 COXFA4L3 CPVL CRIP1 CSRNP1 CST3 CST7 CTSB CTSD CTSL CTSS CTTNBP2NL CXCL8 CXCR4 CXCR6 CYBB DAPP1 DBI DDX21 DMXL2 DTX2 DUSP2 EEF1A1 EEF1B2 EEIG2 EIF5A ETV3 FAU FCER1A FCGR2B FCGR3A FILIP1L GBP1 GBP5 GGTA1 GIMAP5 GLUL GNAS GSAP GSN GSTP1 GZMA H2AZ1 HCST HEG1 HIF1A HLA-A HLA-B HLA-DMA HLA-DPA1 HLA-DPB1 HLA-DQA1 HLA-DQB1 HLA-DQB2 HLA-DRA HLA-DRB1 HLA-DRB5 HLA-E HLF HPGD IDO1 IFI27 IFI6 IGFBP7 IGSF6 IL1B IL1R1 IL1R2 IL26 INSIG1 ITGAX JAML KDM6B LAMP1 LAP3 LDLRAD4 LGALS1 LILRB1 LILRB2 LILRB4 LMNA LMO2 LPAR6 LSP1 LST1 LYZ MAFB MAFF MAP3K13 MGAT1 MICB MMP19 MRC1 MT-ND4L MT2A MYL12A NACA NDRG2 NFE2L2 NFKBIA NFKBIZ NFXL1 NPC1 NR4A3 OPN3 OTUD1 PARP14 PFDN5 PKIB PLA2G7 PLAAT4 PNRC1 POLR2L PON2 PSAP PTGER3 PTGS2 PXDC1 RAC1 RALGDS RAN RASGRP1 RB1 REL RHBDF2 RHOC RNF213 RPL10 RPL10A RPL11 RPL13A RPL14 RPL15 RPL17 RPL18A RPL19 RPL21 RPL22 RPL23 RPL23A RPL24 RPL26 RPL27 RPL27A RPL28 RPL29 RPL3 RPL30 RPL31 RPL34 RPL35 RPL35A RPL36 RPL36A RPL37 RPL37A RPL38 RPL41 RPL5 RPL6 RPL7 RPL8 RPL9 RPLP0 RPLP1 RPLP2 RPS10 RPS11 RPS12 RPS13 RPS15 RPS16 RPS18 RPS19 RPS2 RPS20 RPS21 RPS23 RPS24 RPS25 RPS27 RPS27A RPS29 RPS3A RPS5 RPS6 RPS7 RPS8 RPSA S100A10 S100A4 S100A6 S100A8 S100A9 S100B SAT1 SAV1 SCNM1 SDC3 SELENOK SERF2 SH3BGRL3 SLAMF7 SLC15A3 SOD2 SPCS1 SPINT2 STAT1 SVIL TAP1 TBCA TENT4B TFPI TIPARP TMEM123 TMEM14B TMEM14C TMEM176A TMEM258 TMSB4X TNFAIP2 TNFRSF1B TPT1 TRMT1 TSC22D1 TTYH3 TUBA1B TYMP TYROBP UAP1L1 UBA52 USP12 USP53 VAMP5 VIM VMO1 VPS29 VSIG4 WARS1 XBP1 YBX1
